Paper: PMC8922430
Gene lists read by software from the paper's tables and supplementary files (Rummagene). Names were converted to human gene symbols, whatever the organism studied; row order is not kept.

Column: mmc2.xlsx-HX_3h-Gene_Symbol
Caption: Supplementary data 2 DEGs__KEGG_GO_Cluster
Genes (277): ABTB3, ADAMTS9, ADGRF1, ADGRF4, AHDC1, AHSG, AJUBA, AKR1D1, AMMECR1, ANGEL2, ANKH, ANKRD37, APLN, ARC, ARID5A, ARRDC3, BANP, BBS12, BNC2, BOC, C4BPA, C9, CABLES1, CATSPERE, CAVIN2, CBX4, CCDC187, CCNG2, CD96, CDKN1A, CDKN2D, CEMIP2, CFAP210, CHRNA9, CHST3, CISH, CLMN, CORIN, CPNE9, CSRNP1, CTTNBP2, CTTNBP2NL, DENND11, DIP2B, DLL4, DLX2, DSG3, EFNA3, EGLN3, EGR1, EGR2, EGR3, ELL2, ENC1, EPHA2, EPHA4, EPHB3, EPN3, EPPK1, EVA1C, FAM111A, FAM111B, FAM131A, FAM171B, FGD6, FGF18, FGFR2, FGFRL1, FGL2, FICD, FLRT2, FOS, FOSB, FOSL1, FOXF1, FOXJ1, FOXN1, FRK, FSD1L, FZD2, GALNT4, GATA3, GBP1, GCNT1, GCNT4, GDAP1, GDF15, GLIS3, GPBAR1, GPCPD1, GPR15, GPR87, GPRASP3, GSE1, HCAR2, HERPUD1, HES4, HES7, HRH1, ID1, ID2, ID4, IDO1, IDO2, IER2, IFIT2, IFNGR1, IKZF2, IL1RAP, INAFM1, INSIG1, INSIG2, IP6K3, IRX3, ISLR2, ITGA1, JADE1, JHY, JPH2, JUNB, JUND, KDR, KLF11, KLF12, KLF15, KLF2, KLF9, KLHL14, KRT80, LAMA3, LAX1, LCN2, LDLR, LFNG, LIF, LMO2, LRRC3, MC3R, MGAM2, MNT, MTERF2, MTSS1, MYB, MYCL, MYOM1, MYPN, NAB2, NAV2, NAV3, NEURL1B, NHS, NIM1K, NIPAL1, NOTCH1, NOX4, NR1D1, NR4A3, NRARP, NYAP1, NYAP2, ODAPH, OLFML3, OSGIN1, OSMR, OVOL2, P2RY6, PANK1, PAQR9, PCOLCE2, PCSK1, PDE4D, PDE9A, PDLIM5, PEAR1, PER1, PIM1, PIM2, PIM3, PLAT, PLEKHF1, PLEKHG1, PLK3, PMEPA1, POU2F3, PPARG, PPARGC1B, PPP1R27, PRAG1, PRDM1, PRICKLE2, PRR15L, PRRG1, PRUNE2, PTCH1, PTGDR2, PTGIR, PTPN14, PTPRB, RAB3A, RASGEF1B, RASSF5, REEP1, RGL1, RHOB, RIMS3, RLF, RNF144B, RNF222, RNF39, RPP14, RTL9, RUNX2, RUSC2, S1PR5, SACK1A, SH2D3C, SHROOM4, SIX5, SLC1A2, SLC22A5, SLC25A25, SLC25A33, SLC25A45, SMAD6, SMPDL3B, SMTNL2, SNAI1, SOCS3, SOX12, SOX13, ST8SIA1, STEAP3, SYT16, TAMALIN, TBKBP1, TBPL1, TCN1, TENT5B, TET1, TFRC, TGM2, THAP9, TIMP3, TIPE1, TLR1, TLR10, TLR3, TLR6, TMC4, TMCC2, TMCC3, TMEM232, TMOD1, TNFRSF6B, TNFSF10, TOR1AIP1, TRIB1, UNC45B, USP2, VCAM1, VPS37D, WDR5B, WNT5A, WNT7A, WNT9A, WT1, ZBTB46, ZCCHC12, ZCCHC24, ZFP36, ZFX, ZMIZ1, ZMYM6, ZNF658, ZNF775, ZNF8, ZSCAN2

Column: mmc2.xlsx-HX_6h-Gene_Symbol
Caption: Supplementary data 2 DEGs__KEGG_GO_Cluster
Genes (259): ABCG4, ADGRF1, ADGRF4, ADGRF5, AHSG, AKR1D1, ALPK2, ANGPTL4, ANKH, ANKRD33B, APCDD1, AQP7, ARC, ARHGAP33, ARL4A, BACH2, BOC, BRSK2, BTC, CACNA1G, CCDC69, CCM2L, CCN2, CCNF, CCNG2, CD247, CD96, CDH11, CEBPD, CEP57L1, CERKL, CFAP210, CFAP54, CHAC1, CHI3L1, CHST1, CIITA, CITED4, CLMN, COL28A1, CORIN, CRB2, CTTNBP2, CYP27B1, DDIT3, DEFB115, DEPP1, DHRS9, DIXDC1, DNAI2, DNAJB9, DPP4, DRD1, DTX4, DYDC2, EGLN3, EGR1, EGR3, ENTPD8, EOMES, EPHB3, EPN3, ERRFI1, ETS2, FAM107B, FAM171A2, FAM217B, FAM237A, FAM3D, FGFRL1, FGL2, FICD, FLVCR2, FOS, FOSB, FOXN1, FOXRED2, FUT4, GABRA2, GALNT15, GAST, GATA3, GDPD1, GLIS1, GPBAR1, GPR157, GPR20, GPR4, GRAMD1B, GREM1, GRID2, GRID2IP, HERPUD1, HES7, HJURP, HK2, HOXA3, HS3ST1, ID1, ID2, IDO1, IDO2, IER2, IFIT1, IFIT2, IFIT3, IGSF8, IL17D, IL20RB, INAFM1, INTS6L, ISG15, ISM1, JAZF1, JCAD, JHY, JPH2, KCNK5, KCTD12, KLF10, KLF11, KLF13, LCT, LGR6, LINGO3, LMOD1, LMTK1, LPIN1, LRRC32, LRRC71, LURAP1, MAP3K13, MCOLN3, MEIS1, MFNG, MMP25, MMP7, MNS1, MPP2, MTCL1, MTHFR, MXD3, MYB, MYLK2, MYOM1, NAB2, NEK10, NEURL1B, NOTCH1, NOTCH3, NOX4, NR1D1, NR1D2, OCLN, OSGIN1, OTULINL, P2RY6, PALM3, PANK1, PCDHB6, PCF11, PCK1, PCOLCE2, PCSK1, PDE3A, PDE9A, PDZD7, PECAM1, PELI2, PER1, PGF, PHYHIPL, PIEZO2, PITPNC1, PLA2G4E, PMEPA1, POU2F1, PPP1R10, PPP1R14C, PPP1R27, PRDM1, PRELID2, PRRX1, PTCRA, PTGDR2, PTPN22, PTPRB, RALYL, RASEF, RASGEF1B, RASSF4, RBP2, RCSD1, REEP1, RGS14, RIMS3, RNF183, RNF39, RSAD2, RSRC2, RUBCNL, SACK1D, SCML1, SEMA6D, SERPINE1, SERTAD1, SFPQ, SFXN5, SLC10A6, SLC13A2, SLC16A14, SLC17A2, SLC22A5, SLC25A45, SLC27A1, SLC2A1, SLC39A10, SLC6A12, SLC7A8, SLC9A3, SMPDL3B, SMTN, SRCIN1, SRGAP3, ST3GAL2, SYNPO2L, TAL1, TCEAL7, TCEAL9, TCF7L2, TERB2, TESMIN, TFRC, THEM6, THRA, TLR3, TLR6, TMEM72, TMEM74, TMOD1, TNFRSF19, TNFSF10, TRIB1, TRIM46, TTC24, UBE2QL1, UNC45B, VCAM1, WDR72, WNT11, WNT5A, YOD1, ZCCHC12, ZFYVE28, ZNF395, ZNF471, ZNF566, ZNF667, ZNF8

Column: mmc2.xlsx-HX_12h-Gene_Symbol
Caption: Supplementary data 2 DEGs__KEGG_GO_Cluster
Genes (272): A1CF, ADGRF1, ADGRF5, ADGRG7, ADM, AHSG, AKAP5, AKR1D1, ALPK2, ANK2, ANKRD33B, AP1S3, APOLD1, AQP7, ARC, ARL4A, ARMC5, BACH2, BBC3, BCL2L11, BCL2L15, BMAL1, CACNA1G, CARMIL2, CCDC110, CCDC157, CCDC33, CCN1, CCN2, CCNG2, CD101, CD38, CD55, CD96, CDH11, CFAP206, CFAP210, CFAP92, CHAC1, CHML, CNR1, CPM, CREB3L2, CRY2, CXCL2, CYP1A1, CYP27B1, DBR1, DCAF4, DDIT3, DDIT4L, DEPP1, DHRS3, DHRS9, DIDO1, DNAH7, DNAI2, DNAJB9, DNASE1L2, DPP4, DYDC2, EGR1, EGR2, EGR3, EGR4, EHHADH, ELF3, ENTPD1, EPC1, EPC2, EPM2AIP1, ERCC6, ERICH6, ETFBKMT, ETV7, FAM107B, FAM111A, FAM13B, FAM3D, FCRLB, FGF18, FGL2, FICD, FKBPL, FMO3, FOS, FOSB, FOSL1, FOXE1, FOXRED2, GABRA4, GAL3ST4, GALNT15, GATA3, GCC1, GDPD1, GFPT2, GINS3, GLYCTK, GP1BA, GPA33, GPATCH4, GPCPD1, GPR157, GRB7, GREM1, HAS3, HECW1, HMGCS1, HMOX1, HNF4G, HOXB6, HOXC6, HS3ST1, ID1, ID2, ID3, IDO1, IDO2, IER2, IFIT1, IFIT2, IFIT3, IFRD1, IGFBP3, IL1A, IL20RB, ING3, INHBB, ISG15, ISM1, ITGA1, KDR, KLF10, KLF2, KRT6A, KTI12, LCMT2, LCT, LLPH, LRRC66, LURAP1, MAP1A, MAP2K6, MAP3K13, MAP3K8, MCOLN3, METTL1, MFNG, MMP25, MMP7, MNS1, MUC12, MXI1, NAB2, NAIF1, NCF4, NCOA5, NEK10, NEMP2, NETO1, NHLH1, NME5, NOX4, NPC1L1, NR1D1, NR1D2, NR4A3, NUTM1, ODAD3, OLFM2, OPN4, OSGIN1, PATZ1, PCF11, PDE1C, PER1, PER2, PGF, PHLDA1, PHOSPHO1, PLAGL2, PLAUR, PLK3, PLXNA4, PPP1R10, PPP1R27, PPRC1, PRICKLE2, PRR15L, PRSS35, PTCRA, PTPRU, RASGEF1B, RBP2, RDH10, REEP1, RESF1, RMP64, RNASE10, RNF183, RPUSD2, RSAD2, RSRP1, RTN1, RTP4, RUBCNL, SCIN, SCN3B, SEMA6D, SEMA7A, SERPINB2, SERPINE1, SERTAD1, SLC15A1, SLC16A14, SLC16A6, SLC17A2, SLC25A28, SLC38A11, SLC39A10, SLC6A20, SLC7A11, SLC7A8, SMG8, SMKR1, SMPDL3B, SNIP1, SRGAP3, SRSF6, ST3GAL2, STXBP6, SULF1, SYNPO2L, TCEAL7, TCIM, TCP11L2, TEF, TFRC, TIE1, TIPARP, TLR3, TMEM72, TMOD1, TOE1, TREX2, TRIB3, TRIM46, TSC22D1, TSNAXIP1, TXNIP, UCN3, ULBP1, WNT5A, YOD1, ZBTB1, ZBTB24, ZBTB49, ZFAND2A, ZNF112, ZNF18, ZNF263, ZNF395, ZNF470, ZNF471, ZNF518A, ZNF521, ZNF570, ZNF667, ZNF671, ZNF774, ZNF8

Column: mmc2.xlsx-GDS01_3h-Gene_Symbol
Caption: Supplementary data 2 DEGs__KEGG_GO_Cluster
Genes (316): A3GALT2, ABCG4, ADAM19, ADAMTS9, ADGRF1, ADGRF4, AHDC1, AHSG, AKR1D1, ANGPTL4, ANKH, ANKRD31, ANKRD37, APLN, AQP7, ARC, ARHGAP12, ARHGAP33, ARL4A, B3GALT1, BACH2, BANP, BARX2, BAZ2B, BCL6B, BHLHE41, BICD1, BICDL2, BOC, BRSK2, C9, CABLES1, CATSPERE, CAVIN2, CCDC112, CCL22, CCNE2, CDKN1A, CDKN2D, CEACAM1, CEMIP, CEMIP2, CEP57L1, CERKL, CFAP210, CHAC1, CHRNA9, CIITA, CISH, CITED4, CLMN, CORIN, CRB2, CRISPLD2, CRLF1, CSRNP1, CTTNBP2, DAAM1, DEPDC1, DNASE1L2, DRD3, DSG3, EFNA3, EGLN3, EGR1, EGR2, EGR3, EHBP1, ELL2, ENC1, EPHB3, ERRFI1, ETS2, ETV5, EXTL2, F3, FAM111A, FAM131A, FAM237A, FDFT1, FGF18, FGFRL1, FGL2, FOS, FOSB, FOSL1, FOXN1, FOXRED2, FZD2, GAB2, GABRA2, GADD45A, GAL3ST3, GATA3, GBX1, GCNT1, GDF15, GFPT2, GIN1, GJB4, GLI1, GLIS3, GPA33, GPBAR1, GPR4, GPR68, GRHL3, HAL, HBEGF, HCAR2, HERPUD1, HES7, HMMR, HNF1B, HOXB13, HRH1, ID1, ID2, ID4, IDO1, IDO2, IER2, IER3, IFIT2, IGFBP3, IGSF9, INAFM1, INSIG1, INTS6L, IRX3, JAKMIP1, JHY, JUNB, KDM4C, KDR, KIF14, KIF18A, KIF20B, KIF21B, KIRREL1, KLF11, KLF15, KLF9, KRT80, LAMA3, LCA5, LCAT, LCN2, LDLR, LHX6, LIF, LIPG, LMOD1, LPIN1, LRIG1, LRRC32, MACC1, MBNL2, MC3R, MCTP2, MITF, MNS1, MNT, MPP2, MPV17L, MTERF2, MTSS1, MYB, MYBL1, MYCL, MYO9A, MYPN, NAB2, NAV2, NAV3, NEDD9, NEURL1B, NHS, NIM1K, NIPAL4, NOTCH1, NOTCH3, NR1D1, NR1D2, NR4A3, NRARP, NYAP1, NYAP2, OSGIN1, OSMR, OVOL2, P2RY6, PANK1, PCF11, PCK1, PCLO, PCSK1, PDE4D, PDE9A, PDLIM5, PEAK3, PER1, PGF, PHLPP1, PIBF1, PIK3CD, PIM1, PLEKHH3, PLK3, PMEPA1, POU2F1, POU6F1, PPARG, PPFIA3, PPP1R10, PPP1R27, PRDM1, PRICKLE2, PRR15L, PRRG1, PRRX1, PTGIR, PTPRB, RALGDS, RASGEF1B, RB1, RCSD1, REEP1, RIMS3, RNF144B, RNF39, RSRC2, RUBCNL, RUMY1, RUSC2, SAMD10, SAXO6, SCAPER, SCLT1, SCML1, SESN3, SFMBT1, SFPQ, SGCZ, SH2D3C, SH3PXD2A, SHROOM4, SIK1, SLC17A2, SLC1A2, SLC25A33, SLC25A42, SLC25A45, SLC2A1, SLC35E1, SLC39A10, SLC7A11, SMAD7, SMPDL3B, SMTNL2, SOX12, SOX9, SP4, SPRED3, SRGAP2, ST3GAL2, ST8SIA1, STEAP3, STK17B, STOX2, SUCO, SYCP2, SYNPO2L, TAMALIN, TCEAL7, TEDC2, TENT5B, TET1, TFAP4, TFEC, TFRC, TGM2, THAP9, TIMP3, TIPE1, TLR3, TLR6, TMOD1, TNFRSF1B, TNFSF10, TNRC6C, TOX2, TREX2, TRIB1, UNC5CL, UNK, USP2, VCAN, WNT5A, WNT9A, WT1, ZBTB46, ZBTB5, ZBTB7C, ZCCHC12, ZCCHC24, ZFAND4, ZFP36, ZHX2, ZMIZ1, ZNF143, ZNF181, ZNF70, ZNF775, ZNF784, ZNF827

Column: mmc2.xlsx-GDS01_6h-Gene_Symbol
Caption: Supplementary data 2 DEGs__KEGG_GO_Cluster
Genes (319): ABCG4, ACVRL1, ADGRA1, ADGRF1, ADGRF4, ADORA2A, AEBP1, AHSG, AK9, ALPK2, ANGEL1, ANGPTL4, ANKH, ANKRD33B, APCDD1, AQP6, AQP7, ARC, ARHGAP33, ARHGEF19, ARL4A, ATP8B3, BACH2, BCL2L11, BEST2, BLOC1S5, BOC, BTC, BTG2, CACNA1G, CCDC158, CCDC33, CCDC69, CCL20, CCM2L, CCN2, CCNF, CCNG2, CD55, CEBPD, CENPF, CEP128, CERKL, CFAP210, CFAP54, CHAC1, CHRNB4, CHST1, CIITA, CITED4, CLDN8, CLMN, CNTROB, CRLF1, CTTNBP2, CYP27B1, DACT3, DAPK2, DBP, DDIT3, DHRS9, DNAH7, DNAI2, DNAJB9, DOC2B, DPP4, DRC9, DTX4, DYDC2, EGLN3, EGR1, EGR3, ENTPD1, EOMES, EPC1, EPHB3, EPN3, EXTL1, FAM107B, FAM111A, FAM171A2, FAM217B, FAM237A, FAM3D, FANK1, FAXDC2, FBLN2, FGD5, FGL2, FICD, FLVCR2, FNDC5, FOS, FOSB, FOXN1, FOXRED2, FUT4, FYN, FZD2, GABRA2, GALNT15, GALNT6, GAREM2, GATA3, GKAP1, GLIS1, GLIS3, GNAO1, GPBAR1, GPR156, GPR157, GPR20, GPR4, GRAMD1B, GREM1, GRID2, HCLS1, HECTD2, HERPUD1, HES7, HJURP, HK2, ID1, IDO1, IDO2, IER2, IFIT1, IFIT2, IFIT3, IFNE, IGFBP3, IGSF8, INAFM1, INTS6L, IRF4, ISG15, ISM1, ITGA4, JAZF1, JHY, JPH2, KCNK12, KCNK5, KCNRG, KCTD11, KCTD12, KCTD19, KDR, KLB, KLF11, KLF13, LGR6, LINGO3, LMOD1, LMTK1, LPIN1, LRRC2, LRRC3, LRRC32, LRRC71, LRRC8C, LRRIQ1, MACC1, MAFK, MAN1C1, MAP2K6, MAP3K13, MAPK10, MCOLN3, METTL25, MMP25, MMP7, MNS1, MPP2, MTCL1, MXD3, MYB, MYOM1, NAB2, NETO1, NEURL1B, NFATC4, NFKBIA, NOTCH1, NOTCH3, NR1D1, NR1D2, NUAK2, NYAP1, ODAD1, OLFM2, OPN4, OSGIN1, P2RY6, PALM3, PCF11, PCK1, PCSK1, PDCD1, PDE9A, PECAM1, PER1, PFKFB3, PGF, PHYHIPL, PIEZO2, PKNOX2, PLAGL1, PLAUR, PLEKHG4B, PNRC1, POU2F1, POU2F3, POU6F1, PPP1R10, PPP1R27, PRELID2, PRRX1, PRSS35, PSD3, PTGDR2, PTK6, PTPN22, PTPRB, RAPGEF3, RASEF, RASGEF1B, RASGRF1, RASSF4, RCSD1, REEP1, RIMKLA, RIMS3, RIMS4, RND1, RNF183, RNF207, RSAD2, RSRC2, RTN1, SACK1D, SBK1, SCML1, SEMA3A, SEMA6D, SERPINB2, SERTAD1, SFPQ, SFXN5, SH2D3C, SLC16A14, SLC22A5, SLC27A1, SLC2A1, SLC39A10, SLC52A3, SLC7A11, SLC7A8, SMPDL3B, SMTN, SOCS3, SPTBN5, SRCIN1, SRGAP3, SRSF11, ST3GAL2, STAC2, STX11, SYNC, SYNPO2L, SYT2, TAAR1, TAL1, TAS1R3, TCEAL9, TCF7L2, TESK2, TESMIN, TFRC, TGM2, THEM6, THEMIS2, THRA, TIPARP, TLR3, TLR6, TMEM278, TMEM72, TMEM74, TMEM86A, TMOD1, TMPPE, TNFSF10, TOX2, TOX3, TREX2, TRIM46, TRIM59, TRNP1, TTC24, UACA, UBE2QL1, VCAM1, WDR72, WNT11, WNT5A, ZBBX, ZBTB49, ZC3H6, ZCCHC12, ZFAND4, ZFPM1, ZFYVE28, ZNF341, ZNF395, ZNF630, ZNF667, ZNF775, ZNF8

Column: mmc2.xlsx-GDS01_12h-Gene_Symbol
Caption: Supplementary data 2 DEGs__KEGG_GO_Cluster
Genes (325): ACSM5, ACTL10, ADGRF1, ADGRF5, ADM, AHSG, AK9, ALDH1L1, ALPK2, ANGPTL6, ANKRD33B, ANOS1, AP1S3, APCDD1, APOLD1, ARC, ARHGAP24, ARL4A, ARMC5, ATP8B3, BACH2, BBC3, BCL2L11, BCL2L15, BCL6, BMAL1, BRCA2, C1QL1, CACNA1G, CARMIL2, CCDC110, CCDC157, CCDC180, CCER2, CCN1, CCN2, CCNE2, CCNG2, CD55, CEP57L1, CERKL, CFAP206, CFAP210, CFAP58, CHAC1, CHML, CMTM4, CORO1A, CPM, CREB3L2, CRLF1, CYP1A1, CYP27B1, DBP, DBR1, DDIT3, DEPP1, DHRS3, DHRS9, DIDO1, DIXDC1, DNAH11, DNAH12, DNAH7, DNAI1, DNAI2, DNAJB9, DNASE1L2, DPP4, DRC2, DRC9, DYDC2, EGR1, EGR3, ELF3, ELK3, ENTPD1, EPC1, EPC2, ERAS, ERCC6, FAM107B, FAM13B, FAM43B, FASTKD3, FAT2, FCRLB, FGF18, FGL2, FGR, FILIP1L, FKBPL, FLNC, FOS, FOSB, FOSL1, FOXN1, FOXRED2, GALNT15, GATA3, GCC1, GFPT2, GLYCTK, GPA33, GPATCH4, GPCPD1, GPR3, GRB7, GREM1, HAS3, HECW1, HEXIM1, HMGCS1, HMOX1, HOXB6, HOXC6, HS3ST1, HSPBAP1, ID1, ID2, IDO1, IDO2, IER2, IFIT1, IFIT2, IFIT3, IFNE, IFRD1, IFT74, IGFBP3, IL17D, IL33, ING3, INHBB, INSL6, IRF6, ISG15, ISM1, ITGA4, KDR, KIAA2012, KIF12, KIF27, KLB, KLF2, KLHL21, KSR2, KTI12, LAT, LCMT2, LCT, LIMK2, LIPT2, LLPH, LRRC71, LRRIQ1, LSMEM2, LURAP1, MAFK, MAP1A, MAP3K13, MAP3K8, MAP6D1, MDM4, METTL1, MFNG, MGAT4C, MMP25, MMP7, MNS1, MRNIP, MUC12, MXI1, MYLK2, NAB2, NCOA5, NDUFAF4, NEK10, NEMP2, NEURL2, NHLH1, NHS, NR1D1, NR1D2, NR4A3, ODAD3, OLFM2, OLFML3, OPN4, OSGIN1, P2RX7, PABIR1, PATZ1, PCF11, PER1, PER2, PGF, PGPEP1L, PHOSPHO1, PKDCC, PKNOX2, PLAGL2, PLAUR, PLIN2, PLXNA4, POLR1G, PPP1R10, PPP1R27, PPP1R3B, PPRC1, PRICKLE2, PRR15L, PRR22, PRRX1, PRSS35, PTPRU, RABL2B, RASGEF1B, RASGRF1, RBBP6, RBM12B, RBMX2, RBP2, RBP5, RDH10, REEP1, RESF1, REV3L, RGS14, RMP64, RNASE10, RNF183, RPUSD2, RRP1, RSAD2, RSPH4A, RSRP1, RTN1, SAMD13, SAMD15, SCN3B, SEMA6D, SEMA7A, SERPINB2, SERTAD1, SH3PXD2A, SKIDA1, SLC16A14, SLC16A6, SLC17A2, SLC1A4, SLC25A28, SLC25A45, SLC29A3, SLC35G6, SLC38A3, SLC39A10, SLC6A20, SLC7A11, SLC7A8, SMKR1, SMPDL3B, SOX9, SPP1, SPRTN, SRGAP3, SRSF6, ST3GAL2, SULF1, SYNPO2L, TCEAL7, TCIM, TCP11L2, TEF, TFEC, TFRC, TIE1, TIPARP, TLR3, TMCC2, TMEM72, TMOD1, TNFRSF19, TOE1, TREX2, TRIB3, TRIM46, TRPM8, TSNAXIP1, TVP23A, TXNRD1, UACA, ULBP1, WNT5A, WNT7A, WNT9A, XKR8, XKR9, YOD1, YPEL4, ZBBX, ZBED5, ZBTB1, ZBTB24, ZBTB3, ZBTB49, ZC3H4, ZFAND2A, ZNF112, ZNF165, ZNF18, ZNF189, ZNF300, ZNF304, ZNF331, ZNF395, ZNF471, ZNF541, ZNF566, ZNF570, ZNF658, ZNF674, ZNF774, ZNF8, ZSWIM4
